Paper: PMC11909011 (part 2 of 3)
Gene lists read by software from the paper's tables and supplementary files (Rummagene). Names were converted to human gene symbols, whatever the organism studied; row order is not kept.

Column: CAM4-14-e70765-s002.xlsx-Table_S3-Unnamed_2
Genes (1986): AAGAB, AARS1, AARS2, AASDHPPT, ABAT, ABCB8, ABCE1, ABCF2, ABHD10, ABHD11, ABHD14B, ABHD6, ACAA1, ACAD8, ACAD9, ACADL, ACADM, ACADS, ACADSB, ACADVL, ACAT1, ACO2, ACOT13, ACOT7, ACOT9, ACOX1, ACP2, ACSL4, ACTL6A, ACTR6, ACY1, ADA, ADAM10, ADAM9, ADAR, ADH5, ADI1, ADISSP, AFAP1L2, AFG2B, AGAP3, AGL, AGO2, AGR2, AHCTF1, AHNAK, AHNAK2, AHR, AIF1L, AIFM1, AIP, AK1, AK5, AKAP10, AKAP12, AKAP13, AKAP9, AKR1B1, ALAD, ALDH16A1, ALDH1A3, ALDH1L2, ALDH2, ALDH3A2, ALDH4A1, ALDH5A1, ALDH6A1, ALDH7A1, ALG1, ALG11, ALG2, ALKBH4, ALKBH5, ALKBH6, ALYREF, AMD1, AMIGO2, AMMECR1L, AMPD2, ANAPC10, ANAPC16, ANGEL2, ANK3, ANKMY2, ANKRD13C, ANKRD17, ANKRD49, ANKZF1, ANLN, ANTKMT, ANXA1, ANXA11, ANXA2, ANXA3, ANXA4, ANXA5, ANXA6, AP1M1, AP1M2, AP2A2, AP2M1, AP3B2, APEH, APEX1, APLP2, APMAP, APOBEC3B, APOBEC3C, APOE, APOL2, APOO, APRT, AQR, ARF4, ARFGEF3, ARFRP1, ARGLU1, ARHGAP10, ARHGAP26, ARHGAP29, ARHGEF11, ARHGEF18, ARHGEF5, ARID1A, ARIH1, ARL2, ARL2BP, ARL4C, ARMC8, ARMCX3, ARRB2, ARSA, ARVCF, ASAH1, ASB6, ASDURF, ASF1A, ASH2L, ASL, ASMTL, ASNS, ASPM, ASRGL1, ASS1, ASZ1, ATAD1, ATF7, ATG4B, ATL3, ATM, ATP1A3, ATP1B1, ATP1B3, ATP2A1, ATP2B4, ATP5IF1, ATP5MG, ATP5MJ, ATP5MK, ATP5PB, ATP5PD, ATP5PO, ATP6AP1, ATP6V1B2, ATP6V1E1, ATP6V1H, ATPAF1, ATRIP, AUP1, AURKB, B2M, B3GLCT, B4GALT1, BABAM2, BAG5, BAG6, BAIAP2L1, BAK1, BASP1, BAX, BAZ1A, BCAP29, BCAP31, BCAT1, BCAT2, BCCIP, BCL7B, BDH1, BDH2, BICD1, BICD2, BID, BIN1, BLVRA, BLVRB, BMI1, BMP2K, BNIP1, BOLA3, BORCS7, BPGM, BRAF, BRAT1, BRD2, BRD3, BRI3BP, BROX, BSDC1, BTF3, BUD31, BZW1, BZW2, C11orf98, C17orf75, C19orf25, C1QBP, C1orf174, C1orf50, C8orf33, CA2, CA8, CAB39, CACYBP, CADM1, CALB2, CALCOCO2, CAMK2D, CAND1, CAP1, CAPG, CAPN1, CAPN15, CAPN5, CAPN7, CAPNS1, CAPS, CARMIL1, CARNMT1, CASP6, CASP8, CASTOR2, CAV1, CAV2, CAVIN2, CBFB, CBR4, CBX3, CBX4, CBX8, CC2D1A, CC2D1B, CCDC124, CCDC134, CCDC51, CCDC8, CCDC88A, CCDC97, CCNA2, CCNB1, CCT2, CCT6B, CD320, CD46, CD55, CD59, CD63, CD81, CD9, CD99, CDC16, CDC20, CDC23, CDC25C, CDC26, CDC34, CDC50A, CDC73, CDCA3, CDCA5, CDCA7L, CDH1, CDK11B, CDK17, CDK6, CDK7, CDR2L, CDS2, CELF1, CENPH, CENPM, CENPU, CENPV, CEP170, CERT1, CETN2, CETN3, CFAP36, CFDP1, CGGBP1, CHAC2, CHCHD1, CHCHD2, CHCHD6, CHD3, CHD4, CHGA, CHID1, CHMP1B, CHMP2B, CHMP4A, CHMP6, CHST14, CHTF8, CIAO3, CINP, CKB, CKMT1A, CLASP1, CLCC1, CLIC4, CLIP2, CLN5, CLPB, CLPTM1, CLPTM1L, CLYBL, CMBL, CMC1, CMPK1, CMTM7, CNBP, CNDP2, CNIH4, CNOT1, CNOT10, CNOT11, CNOT12, CNOT2, CNOT3, CNOT7, CNOT8, CNOT9, CNP, COA3, COA4, COA6, COG2, COG3, COIL, COL12A1, COL18A1, COL4A1, COL4A2, COMMD8, COMT, COPE, COPRS, COPS2, COPS3, COPS4, COPS5, COPS6, COPS7A, COQ6, COQ7, COQ8A, COX11, COX19, COX20, COX5B, COX6B1, COX6C, COX7A2, COX7A2L, CPE, CPEB4, CPLX2, CPNE2, CPNE3, CPOX, CPSF1, CPSF3, CPSF4, CPT1A, CPT2, CRAT, CRELD2, CRIP1, CRLF3, CRMP1, CROCC, CRYM, CSK, CSRP1, CSRP2, CST3, CSTB, CT45A10, CTCF, CTHRC1, CTNNA1, CTNNAL1, CTNNB1, CTNNBL1, CTR9, CTSA, CTSB, CTSC, CTSD, CTSL, CTU1, CUEDC2, CUL3, CUTA, CWC15, CXADR, CXXC1, CXorf38, CYB5A, CYC1, CYCS, CYGB, CYRIA, DAG1, DAGLB, DAP3, DARS2, DAXX, DBI, DBT, DCAF1, DCAKD, DCDC2, DCXR, DDA1, DDAH2, DDRGK1, DDT, DDX28, DDX39A, DDX5, DDX50, DDX6, DECR1, DECR2, DENND10, DENND5A, DERPC, DFFA, DGCR8, DGKE, DGKH, DHCR7, DHODH, DHRS7, DHTKD1, DHX15, DHX33, DHX35, DIS3, DKK1, DLD, DLGAP5, DMAC2, DMAC2L, DMAP1, DNAAF5, DNAJA1, DNAJA2, DNAJB12, DNAJB6, DNAJC10, DNAJC11, DNAJC2, DNAJC3, DNAJC7, DNAJC9, DNASE2, DNMT3A, DNPEP, DOCK1, DOCK4, DPCD, DPP3, DPP7, DPY30, DPYD, DPYSL2, DPYSL5, DRG2, DROSHA, DSG2, DST, DTWD2, DTYMK, DUS3L, DUSP11, DUSP3, EBF3, ECE1, ECH1, ECHS1, EDEM3, EED, EEF1A1, EEF1A2, EEF1AKMT4-ECE2, EEF1E1, EEF2, EEF2KMT, EEPD1, EFHD1, EGFR, EHD4, EHMT2, EIF2AK2, EIF2D, EIF3D, EIF3E, EIF3F, EIF3I, EIF3M, EIF4A3, EIF4G2, EIF4G3, ELAVL2, ELAVL3, ELAVL4, ELMO2, ELMOD2, ELOC, ELP6, EML2, ENC1, ENDOD1, ENDOG, ENGASE, ENO2, ENO3, ENOPH1, ENOSF1, ENPP4, ENSA, ENY2, EPB41, EPB41L1, EPB41L3, EPCAM, EPPK1, EPS8L2, ERAP1, ERAP2, ERBB2, ERGIC1, ERLIN2, ERO1A, ESF1, ESRP1, ESS2, ESYT1, ETFB, ETNK1, EXD2, F2RL3, FAH, FAHD1, FAHD2A, FAM107B, FAM20B, FAM3C, FANCD2, FANCI, FAR1, FARS2, FASN, FASTKD1, FASTKD2, FASTKD4, FASTKD5, FAT2, FBH1, FBL, FBLIM1, FBXL6, FBXO21, FBXO3, FBXO4, FBXO7, FDFT1, FDPS, FDXR, FGD4, FHIT, FHL3, FIZ1, FKBP1A, FKBP5, FLII, FLNC, FLYWCH2, FMC1, FMNL2, FMNL3, FN3K, FN3KRP, FNTB, FOSL1, FOXP1, FOXRED1, FPGS, FRG1, FRMD4A, FSCN1, FSD1L, FSTL1, FTSJ1, FUCA1, FUCA2, FUNDC2, FXN, FXR1, GABARAPL2, GABPB1, GADD45GIP1, GALM, GALNS, GALNT4, GALNT7, GANAB, GAPDH, GAPDHS, GARRE1, GATAD2A, GATAD2B, GBA1, GBE1, GBP1, GCDH, GCFC2, GCSH, GDA, GDAP1, GDAP1L1, GEMIN4, GEMIN6, GEMIN7, GET3, GFER, GGA1, GGA2, GGACT, GGCT, GGH, GGT1, GGT7, GHDC, GLA, GLB1, GLE1, GLG1, GLIPR2, GLRX2, GLRX5, GLTP, GLUD1, GLUL, GLYR1, GNE, GNL3, GNPDA1, GNS, GOLGA2, GOLGA4, GOLGB1, GOLM1, GON7, GOT2, GPC4, GPD2, GPHN, GPKOW, GPN1, GPRC5A, GPX1, GPX4, GRHPR, GRN, GSDMD, GSK3B, GSKIP, GSS, GSTK1, GSTM3, GSTO1, GSTP1, GSTZ1, GTF2B, GTPBP1, GTPBP10, GTPBP4, GTPBP6, GUK1, GULP1, GUSB, GYS1, H1-0, H1-5, H2AC8, H2AZ2, H3-3A, HACD2, HACL1, HACL2, HADH, HAGH, HAPLN3, HAUS2, HAUS3, HAUS7, HAUS8, HAVCR1, HCCS, HDAC1, HDAC2, HDGFL3, HDHD5, HEBP1, HEBP2, HECTD4, HERC2, HEXB, HEXIM1, HGD, HIBADH, HID1, HINT2, HKDC1, HLCS, HLTF, HM13, HMGA2, HMGB2, HMGCS1, HMGN1, HMGN3, HMGXB4, HNMT, HNRNPLL, HOOK1, HOOK3, HPCAL1, HPF1, HPS3, HPS5, HSD17B10, HSD17B12, HSD17B4, HSDL1, HSDL2, HSP90AB1, HSPA12A, HSPA8, HSPB8, HSPH1, HTATIP2, HTATSF1, HUS1, HUWE1, IARS2, IBA57, IDH1, IDH2, IDH3A, IDH3B, IDH3G, IDI1, IFRD1, IFT122, IFT25, IGBP1, IGF2BP2, IGF2BP3, IGF2R, IGFBP3, IGHMBP2, IK, IKBIP, IKBKB, IKBKG, IL18, ILK, IMPA2, IMPDH2, INA, ING3, INO80, INPP5F, INPPL1, INTS6, INTS7, IPO4, IPO8, IQGAP3, IRGQ, IRS2, ISCA2, ISG15, ISG20, ISOC1, ISYNA1, ITFG1, ITGAV, ITGB5, ITGB8, ITM2C, ITPR3, ITPRIP, IVD, JAG1, JMJD6, JPT1, JUP, KANK2, KANSL1, KAT7, KAT8, KATNAL1, KATNB1, KCTD1, KCTD17, KDM1A, KGD4, KHDC4, KHDRBS1, KHDRBS3, KIAA0930, KIAA1217, KIF1C, KIF3A, KIFBP, KIRREL1, KLF16, KLHDC2, KLHL14, KNSTRN, KTN1, KYAT3, LACTB, LACTB2, LAD1, LAMA5, LAMB2, LAMP2, LARP4, LAS1L, LASP1, LCMT1, LDHB, LDLR, LETM1, LGALS3, LGALS3BP, LIMD1, LIMD2, LIN28A, LIPA, LLGL2, LLPH, LMAN1, LPCAT1, LPCAT3, LPP, LRBA, LRPAP1, LRPPRC, LRRC1, LRRC14, LRRC58, LRRC8C, LRRC8E, LRRN4, LRWD1, LSG1, LSM12, LSM14B, LSM6, LSM7, LSM8, LSS, LTA4H, LTN1, LUC7L, LUC7L2, LUC7L3, LYRM2, LYRM7, LZIC, LZTS1, MACO1, MAD2L2, MAFG, MAGEA3, MAGED2, MAGI3, MAGOHB, MAGT1, MAIP1, MAK16, MALT1, MAN1B1, MAN2A1, MAN2B1, MAP1A, MAP1B, MAP1LC3A, MAP1LC3B, MAP2K2, MAP2K7, MAP3K20, MAP3K3, MAP4, MAP4K4, MAP7, MAPK8IP3, MAPKAPK3, MARS2, MAT2A, MAU2, MAVS, MAX, MBOAT7, MCAT, MCCC1, MCCC2, MCEE, MCFD2, MCM2, MCM3, MCM4, MCM5, MCM6, MCRIP1, MCRIP2, MCU, MDC1, ME1, MEAF6, MEAK7, MED16, MED22, MED23, MED25, MED28, MEN1, MEST, METAP2, MFF, MFGE8, MGAT1, MGAT2, MGME1, MGMT, MGRN1, MGST1, MICAL2, MICU1, MICU2, MIEN1, MINDY3, MIS12, MISP, MKLN1, MLEC, MLF2, MLLT3, MMAB, MMS22L, MNAT1, MOB3A, MOCS3, MON2, MORC2, MORF4L1, MORF4L2, MOSPD2, MOV10, MPC1, MPC2, MPDU1, MPG, MPP2, MPST, MPZL1, MRE11, MRGBP, MRM3, MRPL1, MRPL10, MRPL18, MRPL19, MRPL23, MRPL24, MRPL27, MRPL3, MRPL32, MRPL33, MRPL37, MRPL39, MRPL4, MRPL40, MRPL42, MRPL43, MRPL44, MRPL45, MRPL47, MRPL48, MRPL50, MRPL52, MRPL54, MRPL58, MRPL9, MRPS11, MRPS14, MRPS15, MRPS17, MRPS18A, MRPS18B, MRPS2, MRPS22, MRPS23, MRPS25, MRPS26, MRPS27, MRPS28, MRPS30, MRPS33, MRPS34, MRPS35, MRPS6, MRPS7, MRPS9, MRRF, MRTO4, MSH2, MSH6, MSRA, MT-ATP6, MT-CO2, MT-ND5, MTA3, MTCH1, MTCL3, MTERF3, MTG2, MTHFD1L, MTHFS, MTIF2, MTIF3, MTMR1, MTMR12, MTMR3, MTMR6, MTREX, MTX3, MVB12A, MVD, MVK, MYCBP, MYD88, MYEF2, MYH14, MYO1B, MYO1D, MYO5A, MYO5B, MYO6, MYO9B, MYOF, NAA20, NAB2, NADK2, NAGA, NAP1L1, NAPB, NAT9, NAV1, NAXD, NAXE, NBEAL1, NCAM1, NCAPG2, NCDN, NCKIPSD, NDC80, NDRG1, NDRG3, NDUFA10, NDUFA13, NDUFA2, NDUFA3, NDUFA6, NDUFA7, NDUFA8, NDUFAF1, NDUFAF2, NDUFAF6, NDUFB1, NDUFB11, NDUFB3, NDUFB5, NDUFB6, NDUFB7, NDUFC1, NDUFC2, NDUFS5, NDUFS6, NDUFS7, NECAP1, NECAP2, NECTIN3, NEURL4, NF1, NFAT5, NFATC2IP, NFIB, NGDN, NGLY1, NHEJ1, NHERF1, NHERF2, NHLRC2, NHP2, NIBAN1, NIBAN2, NIPBL, NIPSNAP2, NISCH, NIT1, NMNAT1, NMT1, NMT2, NNMT, NOAZFP, NOC4L, NOCT, NOL4L, NOL9, NOS1AP, NPC1, NPC2, NPLOC4, NR2C2AP, NR2F2, NRDC, NRF1, NRP1, NSA2, NSD2, NSD3, NSDHL, NSUN4, NT5C3B, NT5DC1, NT5DC2, NT5E, NTAN1, NTPCR, NUB1, NUCB1, NUCB2, NUDC, NUDCD3, NUDT1, NUDT12, NUDT15, NUDT16, NUDT19, NUDT5, NUF2, NUP205, NUP50, NUP62, NUP93, NXT1, OAT, OCIAD2, OCRL, OGDH, OGDHL, OGFOD2, OGFOD3, OGFR, OIP5, OPLAH, OPTN, ORC6, OSBPL10, OSBPL1A, OSBPL3, OSTM1, OTUB1, OTUB2, OTULIN, OVCA2, OXA1L, P4HA2, P4HB, PAAF1, PACS1, PACSIN3, PADI2, PAF1, PAIP1, PALS2, PAN2, PAPOLG, PARL, PARP10, PARP14, PARVA, PARVB, PAX8, PAXBP1, PAXX, PBDC1, PBK, PBX1, PBXIP1, PC, PCBP3, PCBP4, PCDH1, PCK2, PCM1, PCSK1N, PCTP, PCYOX1, PCYOX1L, PCYT1A, PDAP1, PDCD11, PDE12, PDF, PDIA4, PDIA6, PDLIM2, PDS5B, PDXDC1, PDXK, PEDS1, PEX3, PFKFB2, PFKFB3, PFKM, PGK1, PGM3, PHC2, PHF5A, PHGDH, PHKA2, PHKG2, PHLDA2, PHLDB1, PHLDB2, PHPT1, PICK1, PIGO, PIH1D1, PIN4, PIP5K1C, PISD, PITRM1, PLCG2, PLCXD3, PLD3, PLEKHA2, PLEKHA6, PLEKHF2, PLEKHG3, PLGRKT, PLS1, PLS3, PLXNB2, PLXND1, PM20D2, PMM1, PMVK, PNPO, PODXL, POFUT4, POGLUT1, POGLUT3, POLA2, POLB, POLE, POLE2, POLE4, POLR1G, POLR2A, POLR2B, POLR2G, POLR2K, POLR2L, POLR3F, POLRMT, PON2, PPA2, PPCS, PPIA, PPIB, PPIC, PPID, PPIF, PPIL2, PPL, PPME1, PPP1R10, PPP1R13L, PPP1R3D, PPP1R8, PPP2CB, PPP2R2A, PPP2R5C, PPP2R5D, PPP3CB, PPP4R3A, PPT1, PPWD1, PRAF2, PRCP, PRDX2, PRDX3, PRDX4, PRDX5, PRDX6, PREB, PREP, PRKACA, PRKACB, PRKCA, PRKCD, PRKDC, PRKRIP1, PRMT1, PRMT3, PRORP, PROSER2, PRPF18, PRPF38A, PRPF38B, PRPH, PRPS1, PRPS2, PRUNE1, PRXL2A, PSAP, PSAT1, PSMA3, PSMB8, PSME2, PSMF1, PTAR1, PTBP2, PTCD3, PTEN, PTGES2, PTGFRN, PTGR1, PTK7, PTP4A2, PTPN13, PTPRG, PTPRJ, PTPRK, PTPRN, PTS, PTTG1IP, PUDP, PUS10, PVR, PXDN, PXN, PYGL, PYGO2, PYROXD1, QDPR, QKI, QNG1, QSOX2, R3HDM1, RAB11FIP1, RAB13, RAB23, RAB2B, RAB31, RAB34, RAB3B, RAB3C, RAB3D, RABEP1, RABL3, RAC1, RAD1, RAD54L2, RAE1, RAI14, RALB, RAN, RANBP9, RANGRF, RAP1A, RAP1B, RAP2B, RASA1, RASA3, RASSF2, RBBP5, RBBP7, RBBP9, RBKS, RBM15, RBM19, RBM22, RBM27, RBM39, RBM4, RBM47, RBM4B, RBM5, RBMS2, RBMX2, RBPJ, RBX1, RCC2, RCN2, RCOR2, RCOR3, RDH14, RECQL, RERE, RETSAT, REXO4, RFK, RFT1, RFTN1, RFX1, RGL2, RGS10, RGS19, RHEB, RHOB, RHOF, RHPN2, RIC8B, RIGI, RING1, RIOK1, RIOK3, RIOX2, RIPK1, RIPOR1, RLIG1, RMDN3, RNASEH1, RNASEH2B, RNASEH2C, RNASET2, RNF181, RNF187, RNF2, RNF214, RNH1, RNPEP, RNPS1, ROR1, RP1, RP2, RPAP3, RPF2, RPL10, RPL22, RPL22L1, RPL29, RPL36AL, RPL37, RPLP1, RPS25, RPS27A, RPS29, RPS6KA3, RRBP1, RRM2B, RRP1, RSL1D1, RSPRY1, RSU1, RTKN, RTN1, RUFY3, RWDD1, RXRB, S100A10, S100A11, S100A13, S100A2, S100A6, SAAL1, SACK1D, SACK1H, SALL1, SAMHD1, SAP30, SAR1B, SARDH, SCAF11, SCAF4, SCAMP2, SCAMP3, SCAPER, SCEL, SCG2, SCG3, SCLY, SCO2, SCP2, SCRN2, SCRN3, SCYL1, SDC2, SDC4, SDF4, SDSL, SEC14L2, SEC16A, SELENOF, SELENOS, SEPTIN5, SEPTIN8, SERPINB1, SERPINB6, SERPINH1, SESTD1, SETD3, SETDB1, SF3A2, SF3B3, SFT2D2, SFXN1, SFXN2, SGPL1, SH3BP1, SH3BP4, SHMT2, SHPK, SHPRH, SHQ1, SIPA1, SIPA1L1, SIPA1L2, SIRT1, SKA3, SKP2, SLC1A5, SLC20A2, SLC25A10, SLC25A11, SLC25A13, SLC25A19, SLC25A24, SLC25A6, SLC26A2, SLC27A4, SLC2A1, SLC30A1, SLC34A2, SLC35B2, SLC35F2, SLC35F6, SLC36A1, SLC38A10, SLC39A14, SLC39A7, SLC39A8, SLC3A2, SLC44A2, SLC5A3, SLC5A6, SLC75A1, SLC7A6, SLCO4A1, SLIRP, SLPI, SLU7, SLX9, SMAD5, SMARCA5, SMARCAD1, SMARCB1, SMARCC1, SMARCC2, SMARCD1, SMARCE1, SMC3, SMG7, SMG9, SMIM12, SMIM7, SMU1, SNAP23, SNAP25, SNAP29, SNCA, SNCG, SNIP1, SNTB1, SNU13, SNX15, SNX3, SNX8, SNX9, SOAT1, SOD1, SORBS3, SORD, SORT1, SOWAHC, SOX17, SP3, SPAG5, SPAG7, SPART, SPATS2, SPC24, SPINT1, SPINT2, SPON1, SPP1, SPR, SPRY4, SPRYD4, SPRYD7, SPTBN1, SPTLC1, SPTLC2, SRGAP2, SRM, SRP14, SRP9, SRPRA, SRSF10, SRSF5, SRSF7, SRXN1, SSB, SSBP1, SSH3, SSR4, SSRP1, STAG1, STAM, STAMBP, STAMBPL1, STAT1, STAU1, STING1, STK10, STK24, STK26, STMN1, STMN3, STUB1, STX12, STX16, STX3, STX4, STX8, STXBP1, STXBP2, STXBP3, SUGT1, SULT1C2, SUMF2, SUMO2, SUN2, SUPT16H, SUPT4H1, SUPT5H, SUPT6H, SURF1, SURF2, SV2C, SWAP70, SYAP1, SYF2, SYN1, SYN2, SYNE2, SYNGR2, SYNJ2, SYNJ2BP, SYPL1, SYT1, SZRD1, TACC3, TACSTD2, TAF10, TAF12, TAF6, TAGLN, TAGLN3, TANC2, TANGO6, TANK, TAPBP, TARDBP, TARS2, TASOR, TATDN3, TAX1BP3, TBC1D24, TBCA, TBCC, TBL2, TBPL1, TBPL2, TCERG1, TEAD1, TELO2, TES, TESC, TEX10, TEX264, TEX30, TFAM, TFB2M, TFIP11, TFPI, TFPI2, TGFB2, THADA, THEM6, THEMIS2, THOC3, THOC6, THYN1, TIGAR, TIMCC, TIMM29, TIMM44, TIMM8B, TIMMDC1, TIMP2, TIPRL, TJP2, TKFC, TKT, TLE3, TLK1, TM9SF2, TM9SF3, TMA7, TMEM109, TMEM11, TMEM115, TMEM120A, TMEM123, TMEM126A, TMEM179B, TMEM192, TMEM205, TMEM230, TMEM245, TMEM70, TMEM97, TMF1, TMOD3, TMT1B, TMUB1, TMX1, TNFRSF10A, TNKS, TNPO2, TOMM40, TOMM5, TOMM70, TOP2A, TOP3A, TOR1A, TOR1AIP1, TOR1AIP2, TOR3A, TP53I3, TP53RK, TPBG, TPCN1, TPD52L1, TPI1, TPM2, TPMT, TPP1, TPP2, TPPP3, TPRKB, TPT1, TPX2, TRAF2, TRAFD1, TRAPPC13, TRAPPC6A, TRIAP1, TRIM21, TRIM25, TRIM26, TRIM32, TRIM47, TRIM65, TRIP10, TRIP11, TRIP13, TRIP4, TRIP6, TRMT10C, TRMT2A, TRNT1, TRPS1, TRPT1, TRUB1, TSEN54, TSLIG1, TSLIG3B, TSLIG3C, TSPAN14, TSPO, TSPYL1, TSR3, TSSC4, TST, TSTD1, TTC13, TTC28, TTC39B, TTC39C, TTI2, TTPAL, TUBB, TUBB2A, TUBB2B, TUBB3, TUBGCP5, TUFT1, TUT7, TWF2, TXN, TXN2, TXNDC17, TXNDC5, TYW3, U2AF2, UACA, UAP1L1, UBA1, UBA5, UBA6, UBAC2, UBALD1, UBASH3B, UBE2B, UBE2C, UBE2H, UBE2K, UBE2N, UBE2T, UBE3A, UBE4B, UBL4A, UBL7, UBQLN2, UBQLN4, UCHL1, UCHL5, UCK1, UCP1, UFL1, UIMC1, UNC119, UNC13B, UPF1, UQCC3, UQCC6, UQCRC1, UQCRC2, UQCRFS1, UQCRH, UQCRQ, URB1, URGCP, UROS, USF1, USP15, USP36, USP4, USP47, UTP14A, VAC14, VAMP2, VAMP4, VAMP8, VANGL1, VARS2, VASP, VAT1L, VAV2, VCP, VDAC3, VEZF1, VEZT, VGF, VPS11, VPS16, VPS37A, VPS37B, VPS8, VRK2, VTI1B, VWA8, WARS2, WASHC3, WDFY3, WDHD1, WDR18, WDR37, WDR44, WDR45B, WDR48, WDR5, WDR55, WDR70, WDR75, WDR77, WDR82, WDR89, WFS1, WNT5A, WRAP53, WRNIP1, WWC2, WWP2, XIAP, XPNPEP3, XRCC1, XRCC4, XXYLT1, YAP1, YARS1, YBX3, YES1, YIF1B, YIPF4, YIPF5, YTHDC1, YTHDF2, ZBTB10, ZC3H18, ZC3H7B, ZC3HAV1, ZCCHC3, ZEB1, ZEB2, ZER1, ZFAND1, ZFAND5, ZFP36L2, ZFYVE19, ZFYVE21, ZMAT2, ZMIZ1, ZMYM1, ZMYM3, ZMYM4, ZMYND8, ZNF185, ZNF217, ZNF346, ZNF638, ZNHIT2, ZWINT

Column: CAM4-14-e70765-s002.xlsx-Table_S6-Table_S6_Ordered_list_of_phosphopeptides_top_to_bottom_corresponding_to_the_y-axis_of_the_heatmap_shown_in_Figure_1B
Genes (475): ABI1, ABL2, ABLIM1, ABLIM3, ACBD5, ACIN1, ADAM22, ADAR, ADD3, ADGRL2, AFAP1, AFAP1L1, AFDN, AFF4, AGAP1, AHNAK, AHNAK2, AIDA, AKAP12, AKNA, AKT2, AMOTL2, ANKRD17, ANKS3, APC, ARFGEF1, ARFIP1, ARHGAP1, ARHGAP21, ARHGAP29, ARHGEF16, ARHGEF5, ARHGEF7, ASMTL, ATF6, ATG16L1, ATG2B, ATG9A, ATXN1, BAG3, BAIAP2, BAZ1A, BCAR3, BCKDHA, BICD2, BMP2K, BRPF1, BUB1B, BZW1, C6orf132, CABLES1, CALD1, CAMK2D, CAMSAP1, CAMSAP2, CAP1, CAP2, CAV2, CCAR2, CCDC50, CCDC6, CCDC82, CCDC86, CCDC93, CCNE1, CD2AP, CD2BP2, CD44, CDC42EP4, CDC5L, CDCA3, CDK18, CENPF, CENPU, CEP112, CEP170, CEP350, CEP43, CEP55, CEP68, CEP72, CEP95, CFDP1, CHAMP1, CHD1, CHD4, CHTF18, CIC, CLASP2, CLASRP, CLCN7, CLDN1, CNOT12, CPNE1, CPOX, CREB1, CRTC3, CTNND1, CTTNBP2NL, DBN1, DCAF12, DCAF15, DCAF6, DCBLD2, DCP2, DDX17, DHX16, DLC1, DLX6, DNPH1, DOCK4, DOCK5, DOCK7, DPYSL2, DPYSL3, DSTN, DYRK1A, ECT2, EEIG1, EFTUD2, EGFR, EHD1, EIF2AK3, EIF2B2, EIF4EBP2, ELF1, ELFN2, ELP4, EML2, EPB41L1, EPB41L2, EPHB2, EPS8, EPS8L1, EPS8L2, ERBB2, ERBIN, ERCC5, ERRFI1, ESYT1, ESYT2, F11R, F2RL1, FAM117B, FAM171A1, FAM174C, FANCD2, FBXW9, FLNA, FMNL2, FNBP1, FNBP1L, FOSL1, FOXC1, FOXC2, FOXP4, FRMD3, FRMD6, FRYL, FXR1, GAB2, GAPDH, GIGYF2, GJA1, GLCCI1, GLIS3, GPRC5C, GPRIN1, GRAMD1B, GRB14, GRB7, GTF2F1, H1-0, H3-4, HINT1, HIRIP3, HJURP, HMBOX1, HMGN5, HNF1A, HNRNPA2B1, HNRNPA3, HOOK1, HSP90B1, HSPB1, IL1RAP, IMMT, IRAK1, IRAK2, IRAK4, IRS2, ITGB1, ITGB4, JCAD, JUND, KANK1, KANK2, KANSL1, KDM2A, KDM2B, KDM3B, KIAA1143, KIF21A, KIF23, KIF26B, KLHDC4, KMT2A, KRT18, KSR1, L1CAM, LAD1, LARP4B, LATS1, LENG1, LGALS8, LMNA, LMTK2, LRATD2, LRRFIP1, LUZP1, MACF1, MAP1A, MAP1S, MAP2K2, MAP3K20, MAP3K21, MAP4K4, MAPKAPK2, MAPRE3, MAPT, MARCKS, MARCKSL1, MARK1, MAST2, MCM6, MECOM, MED12L, MEPCE, MFF, MIA, MISP, MMP15, MORC2, MORC4, MPZL1, MTCL1, MTDH, MTMR2, MTSS2, MYADM, MYH10, MYLK, MYO18A, MYO9A, NAPRT, NBEAL1, NBN, NCOA7, NCOR2, NDRG1, NEO1, NES, NFIA, NHSL1, NHSL3, NIBAN2, NMT2, NOC2L, NOS1AP, NRBP1, NUMB, NUP214, NUP62, OBI1, OCLN, OFD1, OSBPL10, OSBPL11, OSBPL3, OSBPL8, OXSR1, PACS1, PAK1IP1, PALM2AKAP2, PARD3, PARP14, PARVA, PATL1, PAWR, PCDH1, PCF11, PCM1, PGM2L1, PGM5, PHACTR2, PHLDB2, PIMREG, PIP4P2, PJA2, PKM, PKN2, PKP2, PLEC, PLEKHA4, PLEKHA5, PLEKHA7, PLEKHG2, POGZ, POM121, POU3F3, PPFIA1, PPFIBP2, PPIG, PPP1R13L, PPP1R18, PPP1R1A, PPP1R7, PPP2R3A, PRDM11, PRDX2, PRDX3, PRKD2, PRKDC, PROSER2, PRPF3, PRPF38A, PRR36, PTDSS1, PTPN13, PTPN14, RAB3IL1, RAB8A, RAD51AP1, RAF1, RAI14, RALBP1, RANBP2, RAPH1, RASA3, RASAL2, RB1, RBBP7, RBMX2, REEP3, REPS1, RETREG3, RGL2, RHBDF2, RHPN2, RIN1, RIPK4, ROR1, RPL13, RPL22L1, RPL24, RPL3, RSL1D1, RTN4, RUBCN, RUFY2, RUNX2, SACK1H, SALL2, SAMD4B, SAR1A, SARNP, SASH1, SEMA4B, SEMA6A, SEPTIN9, SERBP1, SET, SETX, SGO1, SH3RF1, SH3RF3, SHANK2, SHROOM3, SHTN1, SIPA1L3, SIRPA, SIRT2, SLC20A2, SLC43A2, SLC44A1, SLC4A4, SLC4A7, SLC9A1, SLF1, SMARCAD1, SMARCC2, SMCR8, SMG1, SMTN, SNTB1, SNTB2, SNX16, SOCS6, SORBS1, SORBS2, SOWAHC, SP3, SPATS2L, SPON1, SPP1, SPTBN1, SQSTM1, SRFBP1, SRGAP3, SRRM1, SRRM2, SRSF9, SSBP3, SSH2, STAG1, STAT3, STK11IP, SUCO, SVIL, SYDE1, SYNE1, SYNJ1, SYNJ2, SYNM, TACC2, TACC3, TANC1, TBC1D2, TBC1D5, TCP1, TEAD3, TFE3, TJP1, TJP2, TLE3, TMPO, TNFRSF10D, TNRC18, TOM1, TP53BP1, TPR, TRIO, TRPM7, TSC2, TSC22D2, TSC22D3, TSEN2, TUSC1, UBA52, UBAP1, UIMC1, UNK, URI1, USP32, VAV2, VCPIP1, VIM, VPS26A, VPS50, WDFY3, WDR13, WDR44, WIPF2, YAP1, ZDHHC5, ZFP36L2, ZFX, ZMYM2, ZMYM4, ZNF106, ZNF148, ZNF185, ZNF444, ZNF580, ZNF687
